Paper: PMC10560299 (part 2 of 2)
Gene lists read by software from the paper's tables and supplementary files (Rummagene). Names were converted to human gene symbols, whatever the organism studied; row order is not kept.

Column: 41467_2023_41984_MOESM9_ESM.xlsx-SPITS_interactions-Symbol; 41467_2023_41984_MOESM9_ESM.xlsx-Treatment_group_interactions-Symbol; 41467_2023_41984_MOESM9_ESM.xlsx-PASI_score_interactions-Symbol; 41467_2023_41984_MOESM9_ESM.xlsx-IL17_score_interactions-Symbol; 41467_2023_41984_MOESM9_ESM.xlsx-KC_proportion_interactions-Symbol; and 3 more
Caption: at FDR < 0.05 when comparing SPITS positive to SPITS negative samples. We observed 11**6**  Supplementary Data 6
Genes (561): ANKRD35, SYNPO2L, KCNE1, ENPP3, GBP3, NDUFV3, ASPHD2, TMEM128, PCDHB8, LCE3C, TOMM7, EEFSEC, ZNF846, CYP4V2, GNB3, NBPF3, MMUT, CDK2AP1, INPP5B, NPC1, ARHGEF35, PIGP, WNT7B, LILRB2, MARVELD2, CWF19L1, AHI1, FAM107A, ZNF554, GPAA1, ZNF600, ICOSLG, LSM7, CNTN1, ITPA, OR7A5, GRHPR, ZNF786, SIRPB1, PDHB, DEFB1, MCM3AP, WDR18, BNIP1, UBE2E2, ERMAP, MRPL19, FIBCD1, PACSIN3, MCOLN2, WFDC3, RPS14, EPHB6, CYB5R2, LYLDT1, RPL28, XRRA1, CRYZ, HMSD, SFXN4, U2AF1, ZNF860, RAET1G, SLC7A9, RMND1, KCNS3, WARS2, PILRB, LIN7C, SETD9, GLIPR1L2, MAB21L4, CYP4F11, SPINK7, GLB1L3, APOBEC3G, TMEM38B, LIPK, LGALS7, MAP3K10, ZNF528, ACTR3C, TYW2, ATG10, MRPL21, RAD17, SMDT1, STMP1, QRSL1, CENPU, CYP2D7, RGS19, CABCOCO1, TSPYL4, TNNI1, NUDT2, WSB2, TRMT44, NDUFS5, GSTT2, COQ5, AGT, ERV3-1, HSPA9, CRIPT, DDO, GLO1, IVL, GTF2H1, INO80B, POLB, GABRR1, SUOX, TMEM230, DDX11, C1QTNF9B, COA1, FOXN4, DMAC2, GGCX, HYAL1, PSPH, SMPD2, FOXRED1, RNASET2, CAMLG, UVSSA, IRF7, ZFAND2A, ZNF577, XPNPEP3, AMIGO1, C20orf203, PSEN2, OSCP1, CPNE1, CARS1, UNC93A, ATG16L1, CASP7, A4GNT, WRAP73, FUT2, LRRC8E, GSTM3, TMEM217, GRTP1, SMTNL1, SLC25A26, MAPRE1, HAL, LTF, TRIOBP, PEX6, SSU72, TMEM50B, SPATA6L, PTPN5, TTLL12, FCER1G, ZNF718, EXOSC3, MAN1A2, MRS2, ACP6, ARSB, FAM162A, LGALS2, CPSF1, CD151, DUS3L, TYW1B, PTTG1IP, CFAP410, COPG2, PINLYP, ZNF737, LENG8, PNPLA7, TRIM4, INAVA, GNAL, RPL9, TCP11L1, PRMT6, HIBCH, ZNF85, TAS2R4, RNF181, CYP2D6, RHD, FBLL1, PHLDA3, LY75, HELT, ABHD12, COX6C, TRIM8, IRF5, MRPL54, TGOLN2, NAPRT, EFHB, MDGA1, TULP3, MRPL43, TIFA, EIF3F, PTGR3, SVBP, SLC67A1, ZNF436, IQCB1, ZBTB32, TMEM61, ZNF561, CENPK, MRE11, PWP2, PRPF4, GPX7, ANAPC13, APOB, DPYSL4, TMEM9, TUBA1A, TTC32, FAM174C, CLDN23, ZNF593, EML3, MBOAT7, DEMA1, SRA1, TBC1D14, SAAL1, TSEN34, LCE1D, DSCC1, GIMAP8, DCAF13, NAP1L4, ASB4, PSG9, PPP1R3B, DRC8, EIF2A, TRPV6, PRH1, NDUFV2, CCDC163, BORCS5, LONP1, LARS1, ING5, SEMA4A, TMEM80, PRPH2, CHAT, SNX19, NTPCR, MAML1, HINFP, MAT1A, CDC7, NDNF, SLCO1C1, BKGD, SLC44A5, ZNF266, PGLYRP4, TRAPPC4, OSCAR, RIDA, C1QL3, TOX2, ZNF155, NSA2, GPSM2, SIGLEC12, TCERG1L, BEND6, CLEC12A, PAX8, LILRA6, THNSL2, DNAH8, TYW1, LGALS8, PEX5, SIRAL2, XKR9, MRPL23, TSPAN17, ZNF589, ATP6V0E2, MMP27, GSTO2, VPS28, PGLYRP3, FTCDNL1, COG5, IL1R2, BORCS7, TUBGCP5, GRK4, BEST4, AGA, STYXL1, PPIL3, SLC23A1, ARHGEF5, ZNF211, PADI1, QSOX1, POLI, UPK1A, GATD3, VSIG10L2, PINX1, PEX11G, UROS, MARCO, ENDOG, PSG4, MCM8, TMEM52, ZNF334, ST7L, YBEY, MRPS18C, MTMR12, PPP1R3C, DOP1B, GOLPH3L, MGMT, VPREB3, MICOS10-NBL1, CRHR2, RASIP1, HYAL3, CEP192, CDC16, KLK10, AP2A2, DCUN1D1, LILRB3, MRPL32, LRRC27, TAS2R20, ZNF470, ULK4, LRRC23, EPHX2, TMC4, ORMDL1, GTF2A1L, KIAA0319, GSDMC, NMRK1, ZNF623, NPHP4, SERPINC1, GAPDH, SMIM10L1, NR2F6, KRTAP5-5, TCP11, NDUFA10, PFKL, WNT16, CBR3, PLEKHA3, TCEA3, CASP8, PNMA8A, AS3MT, ERP27, LRRC61, TMX4, UGT2B7, PRXL2A, APIP, IL10RB, DOC2B, RAET1E, TBC1D2, PLD1, MGP, RPL27A, TADA1, HSDL2, MRPL34, RPF2, PKDREJ, GPR63, ZNF79, ARAP1, MS4A14, DNAJC15, LMNTD2, CLXN, IL37, ESPNL, ZNF559, SPC25, AK9, NSUN2, NDUFA6, LRIG2, NELFB, TRMT61B, MRGPRX3, HORMAD1, ITGB3BP, LRPAP1, OR7D2, LDHC, NME6, TLL2, GRAMD4, CBS, CHST13, SEPTIN2, POLRMT, OBSCN, NELL1, SURF1, NUP43, NEK11, ZNG1A, SLC35F5, PI4KA, PPDPF, HACD4, RBFOX2, GPI, IL36B, TRIM66, ARHGEF26, WDR62, GMPPB, PEX7, CCT8, FIGNL1, SH3YL1, D2HGDH, CRIPTO, RPS26, VAMP8, ARHGAP40, LY86, MSH3, SLC12A7, DBNDD2, PCDHB16, LDB3, TSKS, SLC25A41, ANKRD65, RPA2, TIMM10, CDC42EP1, ZNF749, LYPD5, SPATA2, OSBPL2, RGPD8, POMZP3, AFAP1, RMDN1, MTMR9, TMTC4, SLPI, CTSW, ATP6V1E2, BTC, ACCS, TPRG1, RCBTB1, ACADSB, TSPO, SYT13, RBM6, REELD1, SNX32, PPWD1, MTG1, CALML5, KRR1, UBAC1, TWSG1, PLGRKT, MACROH2A2, NCF2, TECR, RPS16, WDR6, MYOF, PSCA, BICD1, CYP4B1, DRC2, LYNX1, UTS2, SULT1C2, CTSB, DBX2, CLDN15, GNPAT, CANX, IFNLR1, APOBEC3B, STEAP4, THRB, FHL3, LCE1E, IGHMBP2, DDIAS, WFS1, MLC1, NCKIPSD, U2AF1L4, METTL27, PHRF1, AURKC, ANKLE2, ZNF429, TF, XXYLT1, ATP23, CCDC82, TRAPPC12, ERAP2, KHK, GRK7, ADHFE1, MYH14, KLHL18, FBXO27, IMMT, CFLAR, SIRPB2, LGALS7B, EMB, ARG1, CATSPERZ, SIGLEC16, C19orf33, RPSA, GPNMB, DMWD, NTAQ1, DNTTIP1, PCGF3, ZNF575, CTBS, HSD17B12, ZNF480, C2CD4C, SPSB2

Column: 41467_2023_41984_MOESM8_ESM.xlsx-FDR_0_05_log2FC_1_5-GeneName
Caption: When comparing SPITS-positive to SPITS-negative samples, we found 4**5**  Supplementary Data 5
Genes (777): EPGN, AURKA, SPRR3, HBEGF, TICRR, CCL3, KIF4A, KRTAP10-4, MPHOSPH6, KYNU, OAS2, SCGB1D2, IDO1, AKR1B10, SGO1, STARD4, LCE3D, CADM3, HJURP, STEAP1B, CYP2W1, KLK10, FBXW10B, HSD3B1, KRT6A, MAP6, DHRS9, CYP24A1, ESCO2, DES, FA2H, ATP2B2, OASL, KLK9, TMEM63C, ARG2, KRTAP19-1, CXCR2, FOLR1, CLDN3, SOST, KRTAP5-10, PRKCQ, TNNI2, KRT82, LCN2, KRTAP26-1, BTBD16, PLAT, HELZ2, CCL20, KLHDC7B, MUC16, TGM6, CXCL8, HASPIN, KLK13, CHRNA9, DEPDC1, POU5F2, LRFN5, CCKBR, MELK, SH2D5, IL34, ROPN1, TRIM55, ANKFN1, SELL, MKI67, ASIP, KRTAP1-5, TGM3, NUF2, PCOLCE2, C12orf56, LRRC55, HBA2, TMPRSS2, STRIP2, GPR15, IGFL1, SYPL2, PDZK1IP1, HAL, OTOF, GALNT6, STIL, TCN1, S100A9, SPIB, SLC7A5, SKA3, KRTAP9-3, CXCR6, FGFBP1, RUFY4, KCNJ15, KRTAP1-1, APOL1, KIF20A, PDZK1, AKR1B15, HTR7, PTPN22, RASGEF1C, PBK, REN, MLC1, SERPINB1, BTC, BATF2, CXCL10, CA9, MAPK4, GCNT4, ACADL, S100A2, SLC60A1, SPRR2G, RBP4, PLBD1, LAMP3, LMX1B, INA, FOXE1, SHOC1, KRTAP5-11, SCARA5, PI15, APOC1, HERC6, STAT1, FCHSD1, PCDHGA3, KRT33B, KRT26, KRTAP9-9, KRTAP9-8, FOXO6, MYEOV, PSCA, MEFV, DEFB4A, CNGB1, DBX2, NEU2, CATSPERB, CST6, DIAPH3, PGLYRP2, SPRR2A, CYP3A4, IFI27, KRT79, SERPINB4, EXO1, LY6G6D, TIGIT, MOGAT2, TEX101, ADH6, ADGRF1, CXCL13, IGFL2, ATP6V1B1, PPP1R1A, RHPN2, LRG1, CPB1, KIF18B, CDC25A, TRARG1, KRTAP4-9, KRT27, FBLN1, IRX1, RIPOR3, APOBEC3A, UPK1B, ROS1, TMEM171, MFSD2B, TG, ENPP5, PAMR1, ANKRD33B, ADAM23, SPRR4, AADACL3, RDH16, IL23A, FUT2, EPSTI1, PLA2G2F, HGD, FNDC5, CLDN16, FADS1, HK2, KRT83, TGM1, MAST1, CARD6, RGS1, KRTAP17-1, DRGX, KCNK10, GLRB, MRAP, ICOS, ABCG4, CLDN17, TNFRSF9, TMPRSS4, SPATA6L, SPRR2E, TNIP3, CSTA, IL36RN, FAM111B, TRIM10, HAS3, ACE2, NPIPB9, DNER, TREML1, CHAD, XAF1, GPIHBP1, CLEC3A, CXCL2, RNF222, MPZ, IL1B, NELL1, SEMA3E, HHATL, SFRP5, HSPB6, SPRR2F, PIF1, KRTAP10-7, VTCN1, GK, CRLF2, IL36G, ASPM, NPAS1, TMPRSS11A, RORC, KRTAP10-1, FOXP3, AREG, POLR3G, CPLX3, LORICRIN, ADAMTSL3, ELF3, LIPG, DEFB4B, KRTAP12-1, CLCN3, ACOT1, HS3ST3A1, CCL18, PLA2G4D, KRTAP1-3, TSPAN8, GDPD3, NAMPT, PRELP, NR4A3, MT4, TTC39A, ODAD1, TMC5, PPP1R1B, CBLN1, ANGPTL5, RAI2, CDH3, SLC7A11, CXCL1, SCGB2A2, SLC16A9, SLC6A14, CCNB1, APOL6, SERPINB13, AIM2, SERPINB9, PGBD5, ATP6V0A4, LCE3C, NPTX1, RRM2, SH2D2A, HRNR, KRT74, NOCT, FOSL1, PCDH20, LGR5, TMEM45B, GZMB, TSPEAR, LCE3A, NOS2, KRTAP10-10, KRT25, ITM2A, FABP5, VIL1, SLC14A1, KRT28, GPD1, SLC26A9, LGI3, KRT33A, GALNT17, SMOX, CHP2, C2orf72, EPOP, CCNE1, CRAT, SEMA3B, S100P, SOD2, OBP2B, RHCG, KRT18, ZC3H12A, LEP, KRT19, KRTAP4-6, PSAPL1, HTR3A, SLC26A4, RAD54L, PLA2G4B, CHAC1, IFIT3, ACP7, CXCL11, PCP4L1, SCGB2A1, SAMD9, TCHHL1, WDR72, TEKT3, IL19, LTF, KLK6, TMPRSS11E, PLAC9, ZBTB16, HPSE, SACK1A, LYG2, PCSK1N, ADH1B, FAM171A2, KLF15, BUB1, CEP55, GBP5, CFB, CENPE, WFDC2, RAB3B, KANK4, NRG3, RGS20, PRODH, TNMD, HAND2, UHRF1, FBN2, TPBG, GJB2, KNL1, CCNA2, PRR33, UGT2A1, RASGRP1, BCL2A1, GDA, GABRA4, CKM, UGT1A7, IL4I1, KRTAP10-3, SCO2, S100A7, SPRR2D, SPINK1, CXCL17, BLM, FRMD7, CDK5R1, CCL4, SLC13A2, ADCY8, CD274, DEFB103B, OAS1, EPHB2, GPRC5D, POLQ, ARSF, CES1, F3, CDC45, KIF18A, CRABP2, KRTAP10-5, PALM, E2F7, ENHO, DNASE1L3, WIF1, HTR3B, SERHL2, PDZD7, KRTAP2-4, IFI44, CDH12, GSTA3, WNK2, IFIH1, FCGR1A, IL20, CILP, MYMX, AUNIP, SPC25, DLGAP5, CRIP1, TPSG1, PLEKHB1, KRT6B, APCDD1L, KRTAP9-2, HBB, HSH2D, NLRP2, ST6GALNAC1, BEST2, PLA2G4E, KRT85, KRT77, CDK1, TYMP, HRH2, KRTAP4-2, TMPRSS6, SLC16A6, S100A12, KRTAP10-12, TMEM132C, LGALS9C, CACNG4, KIF14, SSC5D, GREM2, KRTAP2-1, PRSS53, PRR15L, IL37, KRT31, NEUROD2, NDC80, CAMK2B, KRTAP4-12, KRTAP12-2, GTSE1, MPZL2, SGCG, MMP12, CYP1A2, TREM1, TMPRSS11D, DCD, ACTC1, MYH14, CXCL9, CLDN23, HMGCS2, MAT1A, NCAPH, SLC9A4, SCIN, CNFN, MXD1, CD24, WNT2, ELOVL3, NWD2, KIF23, TMEM139, STUM, KRT6C, DDIAS, CCL27, KRT32, PCSK9, MCM10, KRT40, ERCC6L, DDX60L, KRTAP4-3, BUB1B, CASP5, LYPD1, GBP6, CKAP2L, FUT3, CD177, TLCD4, C7, CDH20, AWAT1, C1QTNF7, ASIC2, KRTAP4-11, GJB6, KRTAP5-8, NABP1, ADRA1A, ZBP1, S100A7A, IGFBP6, ZDHHC21, ENKUR, ID4, CDH26, PDE6A, SPRR1B, ATP12A, ELN, PEBP4, SERPINB3, PI3, HS3ST6, MX1, HRCT1, LCE3E, PRG4, TPPP, FCGR3A, PCDHGA5, CCNB2, SERPINA12, CEACAM7, KRTAP4-8, KRT17, CYP2J2, CHRM4, KRTAP9-4, MSLN, KRT39, HBA1, OAS3, WNT5A, TMEM255A, FAM110C, MATN4, CNN1, CACNA1H, IL36A, EHF, DEPDC1B, IFIT1, SPRR1A, IGLON5, RSAD2, ACKR2, NOD2, GALNT8, AGTR1, IVL, DEFB103A, GJB4, CRHR1, CFD, SLC5A1, CNTN2, TREX2, S100A8, XDH, CENPF, HEPHL1, GBP1, CHI3L2, PM20D1, ISG15, ANGPTL7, KRT71, NETO2, KRT38, RTP4, BLACAT1, TMC1, MUC4, FAM180B, FERMT1, CNTFR, C9orf152, VNN1, KRTAP11-1, UPP1, IL2RA, DOK7, GLDC, PARP9, PLIN1, TSPAN1, LGALS9B, EXTL1, UGT1A10, CYP27B1, SEC14L6, ADAMDEC1, DKK1, GPR15LG, CTLA4, CYP4F11, MYOC, ATOH8, SAPCD1, CNGA1, ULBP2, CEMIP, FADS2, FXYD1, FGFBP2, SYT8, KRT2, SERPINA1, LRP8, DSG3, KRTAP4-5, KRTAP16-1, GAL, KRTAP3-2, PNP, HRH3, CIMAP1C, LUZP2, HSD17B13, SFTPC, CD300E, KRTAP10-11, TRIM15, AWAT2, GPR68, PIP, PRB2, FPR1, MUC7, IRAK2, HYAL4, TTK, CLEC3B, PHYHD1, EMILIN3, IFI6, TMEM271, CIDEC, PRSS27, ATP13A5, VSTM2L, NCAPG, CMPK2, RAET1G, SGCA, HMMR, CNTNAP2, COCH, THRSP, OSR2, PRR4, RXRG, KRTAP3-1, ANKRD2, HAO2, CCR7, HSPB7, CHRNA2, KRT16, PRSS22, PCK1, ZFP92, PNLDC1, GFRA3, ADH7, SPDEF, KRTAP3-3, KRT35, CDC20, SLC23A2, KRTAP5-7, TNNC1, GJA3, KBTBD8, BCAR3, FLG2, KRTAP24-1, KRT81, PITX1, ALDH1L1, KRTAP10-2, UPB1, ANKRD31, CPNE7, CLSPN, ALDH1A3, PRSS1, DSC2, NPIPB6, PARP14, DGAT2L6, GSTM5, IFI44L, IL12RB2, AASS, SLC46A2, SNTB1, A2ML1, WFDC3, KRTAP4-4, ETNK2, LCE5A, ARHGAP11A, MSMB, TNNT3, SERPINA5, KRT8, HSD11B1, ACSM6, MISP, IL4R, CLEC7A, KRT86, AQP9, CDCA2, CHRM1, KPNA2, GM2A, SLC9A2, CIP2A, FXYD6, ARG1, C14orf132, KIF2C, CDC6, CA6, GPR12, CD38, IL7R, TRIM22, C5orf46, SPRR2B, IRF7, CLDN8, ANGPTL4, MMP1, INSYN1, APOD, UGT3A2, ADAMTS4, PHYHIP, TOP2A, MYBL2, RND1

Column: 41467_2023_41984_MOESM8_ESM.xlsx-FDR_0_05_log2FC_1_5-EnsemblID
Caption: When comparing SPITS-positive to SPITS-negative samples, we found 4**5**  Supplementary Data 5
Genes (717): IL36G, HPSE, CDH12, KRT74, DSG3, GALNT6, KLK9, IL36RN, TGM3, SLC9A4, HSH2D, KIF4A, TNMD, C7, HK2, CIMAP1C, UPB1, PLA2G4B, CKAP2L, PRR15L, S100A2, TREML1, IL36A, IL12RB2, KLF15, ANKRD33B, CLEC3A, SKA3, KRT26, CXCR2, C9orf152, AREG, KRT18, KRTAP10-11, ALDH1A3, VIL1, PLAC9, INSYN1, KIF2C, LCE5A, VSTM2L, ZC3H12A, CST6, MYEOV, ADAMTSL3, ADAMTS4, MUC16, PRB2, ZDHHC21, DCD, COCH, HBEGF, UPK1B, IFI44L, CACNG4, CIP2A, CDC25A, HSD11B1, ANGPTL5, ASPM, IVL, PHYHD1, LCE3E, SPINK1, ULBP2, A2ML1, NPTX1, IFI44, GAL, ASIC2, GJA3, SERHL2, KRTAP4-2, MMP1, PM20D1, SCO2, PLA2G4E, PNP, LIPG, HAS3, TMEM45B, CEP55, HSD17B13, KRT32, NPAS1, TGM6, APOD, TMPRSS11A, WNK2, CXCL11, CXCL13, GTSE1, KRT16, MAPK4, GCNT4, GREM2, KIF23, EXO1, PLA2G4D, CHAD, CYP3A4, GJB2, RUFY4, KRT8, CCKBR, PCOLCE2, PGLYRP2, CXCL10, CKM, SPRR2F, CD177, FOXE1, CHP2, FAM111B, CLEC7A, NAMPT, C1QTNF7, FOLR1, ELOVL3, MELK, ELF3, ADRA1A, CCNA2, PCSK9, IGFBP6, TREM1, NEU2, KPNA2, GK, MRAP, SEMA3E, LCE3C, GPD1, ACTC1, FGFBP2, CHAC1, WFDC2, FPR1, RHCG, MISP, FABP5, SLC6A14, RGS20, DES, NOS2, TMEM171, HBA1, PBK, IL1B, SGCA, RASGRP1, F3, HTR3A, SERPINB1, UGT1A7, ASIP, CNFN, POLQ, GLDC, CARD6, TMPRSS4, KRTAP5-8, GPRC5D, PSCA, UPP1, SERPINB3, CDK1, CDH20, FAM171A2, LRG1, ADH6, MPZL2, PRSS1, KRT71, CXCL8, PGBD5, LAMP3, SERPINB4, FLG2, HRH2, SLC9A2, CRABP2, BUB1, CRIP1, TMEM255A, FGFBP1, KLK10, KRTAP10-7, ENKUR, RBP4, HBB, PDZK1, S100P, STAT1, KRT82, IFIT3, CEMIP, MLC1, ABCG4, PARP14, GPR12, KRTAP26-1, MMP12, MATN4, SH2D5, AGTR1, FUT3, SLC14A1, NWD2, TCHHL1, ATP2B2, PDZK1IP1, HAL, PCK1, OAS1, CDC20, RORC, CDC6, CPLX3, TSPAN1, LMX1B, TMPRSS6, CLDN3, PRODH, KRTAP12-1, CLDN8, SLC16A6, PCSK1N, KIF14, CHRM4, NR4A3, S100A8, HAND2, ATP6V0A4, KRTAP3-3, KRTAP10-3, ELN, LCE3A, AKR1B10, EMILIN3, IRX1, ADGRF1, CLDN16, KRT2, FBXW10B, HMGCS2, MCM10, KYNU, APCDD1L, GDPD3, NCAPH, KRTAP10-10, LORICRIN, ACADL, HELZ2, EPSTI1, HSPB7, BCAR3, HRNR, KRTAP12-2, PLA2G2F, FNDC5, CHRM1, PTPN22, DHRS9, BLACAT1, PSAPL1, UHRF1, CNTFR, GJB4, STIL, SSC5D, HERC6, MX1, TNIP3, TREX2, ZFP92, PALM, OSR2, RXRG, SLC7A11, NABP1, CNGA1, GM2A, CLEC3B, SYPL2, SACK1A, IFIH1, KRT17, IL2RA, RGS1, UGT1A10, SLC46A2, SLC7A5, HS3ST3A1, NELL1, IRAK2, REN, ADH1B, ROS1, KRTAP1-3, IGFL1, ST6GALNAC1, KRTAP24-1, PIF1, LRP8, CXCL1, IL20, ANGPTL4, GDA, ICOS, PPP1R1A, BCL2A1, KLK13, BUB1B, POLR3G, CSTA, RAET1G, LTF, RIPOR3, CCNB1, PI3, KRT83, PHYHIP, CYP27B1, SLC16A9, UGT3A2, FBLN1, ID4, ADCY8, MKI67, LEP, STARD4, KRTAP19-1, OTOF, RASGEF1C, TCN1, DDX60L, MYH14, THRSP, CCR7, GLRB, CBLN1, LYG2, EXTL1, FOSL1, KRTAP5-11, VNN1, SAMD9, TSPAN8, RSAD2, LGR5, TMPRSS2, LGI3, NCAPG, DLGAP5, CA9, SHOC1, CXCL17, HHATL, IGFL2, SLC26A9, SOST, SLC60A1, PITX1, ARG2, CDH3, APOC1, CCNB2, MAP6, HTR7, TSPEAR, CNGB1, TOP2A, TRIM22, KRT35, SPIB, WDR72, C2orf72, ZBTB16, EPOP, FCGR1A, NDC80, RAI2, TLCD4, TIGIT, TTC39A, DKK1, HMMR, LUZP2, MOGAT2, PPP1R1B, SCARA5, IL34, SELL, AASS, NPIPB9, MEFV, FCGR3A, PCDH20, EHF, IL4I1, TMEM132C, PLEKHB1, ADH7, CLSPN, HRH3, CYP24A1, NUF2, GPR15, CXCR6, HSPB6, CASP5, DOK7, PDZD7, AIM2, ETNK2, SPRR2E, SPRR1B, VTCN1, ATP13A5, IDO1, CTLA4, SEMA3B, SPRR3, PLBD1, IFIT1, AURKA, CYP2W1, NRG3, DRGX, DEPDC1B, KRTAP5-10, CLCN3, KLHDC7B, ITM2A, IL19, BTBD16, SPRR4, RNF222, DNASE1L3, CD24, GPIHBP1, TMPRSS11D, SGO1, ODAD1, FADS1, PLIN1, TNFRSF9, STEAP1B, CMPK2, ACE2, KRTAP10-4, TPPP, ACSM6, ARG1, ERCC6L, FBN2, DGAT2L6, ANGPTL7, CPB1, SLC26A4, PAMR1, KRT6B, PNLDC1, KRT38, CRAT, RND1, WFDC3, RHPN2, PRELP, FUT2, MXD1, KRT81, NETO2, NPIPB6, KRTAP10-12, WIF1, SPDEF, EPGN, ISG15, LRRC55, KRT28, CYP1A2, KRTAP11-1, FCHSD1, CHRNA9, NEUROD2, ESCO2, SMOX, SPRR2A, SLC23A2, CD274, GBP5, TNNC1, PRSS27, IGLON5, DNER, SFTPC, GBP1, PI15, ACOT1, CDK5R1, ADAMDEC1, CADM3, SERPINA5, KBTBD8, HBA2, TPSG1, GFRA3, UGT2A1, KRT27, PRSS53, KRTAP10-5, NOD2, GALNT8, AQP9, IL4R, S100A9, DIAPH3, RAD54L, CAMK2B, RDH16, SPRR2B, LCN2, KRT79, MYMX, E2F7, DBX2, KANK4, BLM, KRT25, HJURP, MSMB, AKR1B15, IL23A, MAST1, OASL, FXYD6, AADACL3, SFRP5, PIP, KRTAP4-5, APOL1, SCGB1D2, IFI6, DEPDC1, PLAT, BATF2, GALNT17, ANKRD31, KIF20A, TICRR, KRTAP9-8, CA6, CDH26, AWAT2, KRT77, CNTN2, KRT19, RAB3B, MPZ, HSD3B1, CPNE7, CDCA2, FXYD1, ATP6V1B1, SPRR2G, KCNJ15, KRTAP4-4, HTR3B, SLC13A2, CD300E, SERPINB9, CACNA1H, KRTAP10-1, HYAL4, ADAM23, MYBL2, DEFB4A, IL7R, BTC, CHRNA2, KRTAP3-1, FA2H, CRLF2, KNL1, GPR15LG, KIF18A, TTK, CXCL9, EPHB2, S100A7A, TEKT3, KIF18B, GBP6, SCGB2A2, FRMD7, MPHOSPH6, TEX101, MFSD2B, WNT2, ARSF, LRFN5, KCNK10, SEC14L6, CCL27, ENPP5, PCDHGA5, MSLN, KRTAP4-6, ARHGAP11A, POU5F2, CENPF, HRCT1, KRTAP4-12, CDC45, AWAT1, FAM110C, PRKCQ, GSTA3, KRTAP4-3, TMEM271, C12orf56, DDIAS, PRG4, OAS3, CD38, SLC5A1, OAS2, SCIN, ACKR2, ANKRD2, FADS2, MT4, CENPE, S100A12, HASPIN, TMC5, APOL6, PEBP4, ATP12A, DSC2, KRT86, RRM2, SERPINA12, TMEM63C, ENHO, PDE6A, TRIM55, KLK6, ZBP1, SH2D2A, HAO2, RTP4, CYP2J2, NOCT, FOXP3, S100A7, GABRA4, ALDH1L1, SPATA6L, TG, SNTB1, STRIP2, ROPN1, MYOC, GZMB, CILP, SERPINB13, XDH, SPRR2D, CHI3L2, KRT6C, TYMP, ATOH8, CYP4F11, GSTM5, C5orf46, CLDN17, LGALS9B, CIDEC, FERMT1, AUNIP, KRTAP10-2, HEPHL1, ACP7, GJB6, BEST2, TMEM139, MAT1A, SGCG, LCE3D, KRT85, PCDHGA3, PCP4L1, HGD, WNT5A, TMC1, MUC7, C14orf132, INA, SPRR1A, IL37, ANKFN1, CXCL2, SCGB2A1, PARP9, KRTAP5-7, CNN1, CCNE1, GPR68, LYPD1, CCL20, XAF1, STUM, KRT6A
